Source: Rummagene, which extracts columns of genes from supplementary tables. Genes are given as human symbols even where the study used another organism, and not in the table's order.

Genes (9): BDNF, COMT, DBH, DRD3, FAAH, HTR2A, OPRM1, SLC6A4, TPH2
Column: 41435_2018_Article_18.nxml--Unnamed_1; 41435_2018_18_MOESM2_ESM.docx-0-A_SNP_Information_1; 41435_2018_18_MOESM2_ESM.docx-1-B_Allelic_Frequencies_Placebo_Response_at_Primary_Clinical_Endpoint_1; 41435_2018_18_MOESM2_ESM.docx-2-C_Allelic_Frequencies_Placebo_Response_in_First_Month_of_Trial_1; 41435_2018_18_MOESM2_ESM.docx-3-Gene
Caption: previously reported variants in autosomal genes involved in the four hypothesized placebo-implicated pathways (Table **2a**)  Effect of previously reported variants on placebo-arm outcomeGeneCOMTDBHDRD3BDNFTPH2SLC6A4HTR2AOPRM1FAAH

Paper: PMC6515143
